Gene lists read by software from the paper's tables and supplementary files (Rummagene). Names were converted to human gene symbols, whatever the organism studied; row order is not kept.

Genes (12): RPS16 RPS17 RPS18 RPS19 RPS20 RPS21 RPS23 RPS24 RPS25 RPS26 RPS27 RPS28
Column: pone.0313219.s001.xlsx-Experiment_2_Error_means-Unnamed_2; pone.0313219.s001.xlsx-Experiment_2_Estimations_s-Unnamed_2

Paper: PMC11734920
